Gene lists read by software from the paper's tables and supplementary files (Rummagene). Names were converted to human gene symbols, whatever the organism studied; row order is not kept.

Genes (12): ASNS, RAB2B, DAP, BPTF, IGFALS, TRIP13, GLUL, GCLC, APOB, C6orf120, FER, SLC44A2
Column: jfda-33-02-150.nxml-Table_2-Gene_Name

Paper: PMC12213169
